Source: Rummagene, which extracts columns of genes from supplementary tables. Genes are given as human symbols even where the study used another organism, and not in the table's order.

Genes (18): APC, AXIN2, BAMBI, DLX5, EGR1, LHX1, LHX5, MSX1, MSX2, NEUROD1, PROX1, SOX10, SOX9, TBX2, TCF3, WNT11, WNT4, WNT5A
Column: fcell-11-1245330.nxml--Gene_name
Caption: EGR1, LHX1, LHX5, DLX5, TCF3, MSX1, MSX2, PROX1, BAMBI, SOX9, SOX10, TBX2, and TFAP2C (**Table 1**)  A list of constructs used in the studyTBX2MSX1MSX2SOX9LHX5MEIS1ANEUROD1PROX1EGR1WNT11WNT4TCF3ControlAXIN2LHX1BAMBIDLX5SOX10WNT5AAPCDNBCATNICD1CherrymRFP1

Genes (76): ACTA2, ALDOC, ATF3, CBX2, CCN1, CDH1, CDH11, CDKN1A, CLDN3, COL14A1, COL18A1, COL9A2, CYTL1, DDIT4, DNMT3B, EDN2, EGR1, EHHADH, ENTPD3, ERBB3, ESYT3, ETV1, FABP7, FBN3, FBXL5, FLT4, GDPD5, GLT1D1, GRPEL2, GSTM3, GYG1, HOXA3, HSPB9, ITGB5, KDM5B, KLF6, KRT7, LDHA, LIN28A, MMP2, MSMO1, MSN, MTERF2, NARF, NFAT5, NOXO1, NPEPPS, P3H4, P4HA1, PFKFB3, PGAM1, PLBD1, PNRC1, PSAT1, RFTN2, RHOBTB2, SIRT5, SLC16A3, SLC1A3, SLC2A1, SLC43A2, SLC4A8, SLMAP, ST6GALNAC3, STARD4, TFPI, TFRC, TMEM171, TNFSF10, TUBB6, UNC5B, VPS13D, ZEB1, ZEB2, ZFAND2A, ZNF395
Column: Table2.XLSX-DE_genes__Notch_GOF_6h-ext_gene
Caption: Click here for additional data file

Genes (75): ACTA2, ALDOC, ATF3, CBX2, CCN1, CCN2, CDH1, CDH11, CLDN3, COL14A1, CYTL1, DDIT4, DNMT3B, EDN2, EGR1, EHHADH, ENTPD3, ERBB3, ESYT3, ETV1, FABP7, FBN3, FBXL5, FILIP1L, FLT4, GDPD5, GLT1D1, GRPEL2, GSTM3, GYG1, HOXA3, ITGB5, KDM5B, KLF6, LDHA, LIN28A, MMP2, MSMO1, MSN, MTERF2, NARF, NFAT5, NOXO1, NPEPPS, P3H4, P4HA1, PFKFB3, PGAM1, PGAM4, PHF23, PLBD1, PNRC1, PSAT1, RFTN2, RHOBTB2, SIRT5, SLC16A3, SLC1A3, SLC2A1, SLC43A2, SLC4A8, SLMAP, ST6GALNAC3, STARD4, TFPI, TFRC, TMEM171, TNFSF10, TUBB6, UNC5B, VPS13D, ZEB1, ZEB2, ZFAND2A, ZNF395
Column: Table2.XLSX-DE_genes__Notch_GOF_6h-hs_homolog; Table2.XLSX-DE_genes__Notch_GOF_6h-hs_homolog_gname
Caption: Click here for additional data file

Genes (212): ABCD4, ABLIM1, ACKR3, ACTA1, AGR3, ANGPT1, ANXA2, AP1S2, APCDD1, APCDD1L, ARFGAP2, ARID4A, ARL6IP4, ARSB, ASXL3, ATF3, ATP1B1, BMP4, BOC, BPIFB2, BRINP2, BTBD3, CA10, CACNG3, CAPN11, CAPN2, CBX2, CCN1, CCT5, CD99, CDC34, CENPX, CHADL, CHD7, CHEK2, CHODL, CHST1, CLCA2, CLIC3, CNST, COL2A1, COL9A1, COL9A3, COLEC12, CORIN, CPM, CRHBP, CSMD1, CTH, CTSZ, CYB5A, CYP1A1, CYP1B1, DDHD1, DNAAF9, DNMT3A, DNPEP, EBF2, EGR1, EHMT1, EMB, EMP1, ENOX1, EPHA1, ERBB3, F3, FGD4, FGF10, FGF9, FJX1, FKBP14, FNDC5, FSTL4, GADD45B, GAS6, GNB1, GRIA2, GSK3B, GUCY1A1, HERC1, HES5, HMBOX1, HNRNPD, ID2, IKZF2, IL1RAP, INO80, ITGB3, KBTBD8, KCNG1, KCNMB4, KIRREL1, KRT23, KRT24, KRT7, LARP1, LDHA, LFNG, LGALS3, LHFPL6, LHX5, LIMS1, LIPA, LRRN4, LTO1, LUM, LYN, LYPD6B, MALL, MAU2, MBD3, MCF2, ME1, METTL24, MFGE8, MGA, MKNK1, MRGBP, MSX1, MSX2, MT3, MTMR10, MYL9, NAV2, NDNF, NFKBIA, NHLH1, NKAIN2, NOTCH1, NOTUM, NPFFR2, NPTX2, NRP1, NSG2, OLFML3, PCDHGC3, PCNX2, PCP4, PDE5A, PDLIM7, PHACTR2, PIM1, PLBD1, PLEKHS1, PLOD1, PPP1R17, PRDM12, PROX1, PSCA, PTN, PTX3, PXYLP1, RAC3, RARRES1, RNF38, ROBO2, S100A11, SCAF11, SCIN, SERPINE2, SETBP1, SFRP1, SH2D3C, SIGMAR1, SLC35B2, SLC39A8, SLC6A2, SMOC2, SNAI1, SOSTDC1, SOX10, SOX11, SOX9, SPARC, SPIRE1, SPTBN1, SRSF7, ST6GALNAC2, TAF1B, TAGLN, TBL1XR1, TBX2, TFAP2C, TGFB2, TGFB3, TGFBI, THBS4, TIMM10, TIPARP, TLX1, TMEM108, TMPRSS9, TNFSF10, TPM1, TPM4, TRRAP, TTYH3, TUBB4B, TUBB6, TUT4, UPF2, UPK1B, USH1C, UXS1, VGLL1, WFDC1, WFIKKN1, WNT11, WNT4, ZBTB20, ZFAND5, ZNF385C
Column: Table7.XLSX-Wnt_LOF_IWR1_24h_-_DE_genes-ext_gene
Caption: Click here for additional data file

Genes (236): ABCD4, ABLIM1, ACKR3, AGR3, ANGPT1, ANXA2, AP1S2, APCDD1, APCDD1L, ARFGAP2, ARID4A, ARL6IP4, ARSB, ASL, ASXL3, ATF3, ATP1B1, BMP4, BOC, BPIFB2, BRINP2, BTBD3, CA10, CACNG3, CAPN11, CAPN2, CBX2, CCAR1, CCN1, CCN2, CCT5, CD99, CDC34, CDCA2, CERKL, CHADL, CHD7, CHEK2, CHODL, CHST1, CLCA2, CLIC3, CNST, COL2A1, COL9A1, COL9A3, COLEC12, COMP, CORIN, CPM, CRHBP, CSMD1, CTAGE1, CTAGE15, CTAGE6, CTAGE9, CTH, CTSZ, CYB5A, CYP1A1, CYP1A2, CYP1B1, DDHD1, DNAAF9, DNMT3A, DNPEP, EBF2, EGR1, EHMT1, EMB, EMP1, ENOX1, EPHA1, ERBB3, F3, FGD4, FGF10, FGF9, FHDC1, FJX1, FKBP14, FNDC5, FOXI2, FSTL4, GADD45B, GAS6, GET1-SH3BGR, GLB1L2, GLB1L3, GNB1, GRHL1, GRIA2, GSK3B, GUCY1A1, HERC1, HES5, HMBOX1, HNRNPD, HOMER3, ID2, IKZF2, IL1RAP, INO80, IRF2BP2, ITGB3, KBTBD8, KCNG1, KCNMB4, KIRREL1, KMT2A, KRT19, KRT23, LAMA2, LARP1, LDHA, LFNG, LGALS3, LHFPL6, LHX5, LIPA, LRRN4, LTO1, LUM, LYN, LYPD6B, MALL, MAU2, MBD3L1, MBD3L2, MBD3L2B, MBD3L3, MBD3L4, MBD3L5, MCF2, ME1, METTL24, MFGE8, MGA, MIA2, MICALL2, MKNK1, MRGBP, MSX1, MSX2, MT4, MTMR10, MYL9, NAV2, NDNF, NID2, NKAIN2, NOTCH1, NOTUM, NPFFR2, NPTX2, NRP1, NSG2, OLFML3, PCDHGB4, PCDHGB5, PCNX2, PCP4, PDE5A, PDLIM7, PERP, PHACTR2, PIM1, PLBD1, PLEKHS1, PLOD1, PPP1R17, PRDM12, PROX1, PSCA, PTN, PTX3, PXYLP1, RAC3, RARRES1, RNF38, ROBO2, S100A11, SCAF11, SCIN, SERPINE2, SETBP1, SFRP1, SH2D3C, SH3BGR, SIGMAR1, SLC35B2, SLC39A8, SLC6A2, SMOC2, SNAI1, SOSTDC1, SOX10, SOX9, SPARC, SPIRE1, SPTBN1, SRSF7, ST6GALNAC2, TAGLN, TBL1XR1, TBX2, TFAP2C, TGFB2, TGFB3, TGFBI, THSD7A, TIMM10, TIPARP, TLX1, TMEM108, TMPRSS9, TNFSF10, TPM1, TPM4, TRRAP, TTYH3, TUBB4B, TUBB6, TUT4, UPF2, UPK1B, USH1C, UXS1, VGLL1, WFDC1, WFIKKN1, WNT11, WNT4, ZBTB20, ZFAND5, ZNF385C
Column: Table7.XLSX-Wnt_LOF_IWR1_24h_-_DE_genes-hs_homolog
Caption: Click here for additional data file

Genes (238): ABCD4, ABLIM1, ACKR3, AGR3, ANGPT1, ANXA2, AP1S2, APCDD1, APCDD1L, ARFGAP2, ARID4A, ARL6IP4, ARSB, ASL, ASXL3, ATF3, ATP1B1, BMP4, BOC, BPIFB2, BRINP2, BTBD3, CA10, CACNG3, CAPN11, CAPN2, CBX2, CCAR1, CCN1, CCN2, CCT5, CD99, CDC34, CDCA2, CERKL, CHADL, CHD7, CHEK2, CHODL, CHST1, CLCA2, CLIC3, CNST, COL2A1, COL9A1, COL9A3, COLEC12, COMP, CORIN, CPM, CRHBP, CSMD1, CTAGE1, CTAGE15, CTAGE4, CTAGE6, CTAGE8, CTAGE9, CTH, CTSZ, CYB5A, CYP1A1, CYP1A2, CYP1B1, DDHD1, DNAAF9, DNMT3A, DNPEP, EBF2, EGR1, EHMT1, EMB, EMP1, ENOX1, EPHA1, ERBB3, F3, FGD4, FGF10, FGF9, FHDC1, FJX1, FKBP14, FNDC5, FOXI2, FSTL4, GADD45B, GAS6, GET1-SH3BGR, GLB1L2, GLB1L3, GNB1, GRHL1, GRIA2, GSK3B, GUCY1A1, HERC1, HES5, HMBOX1, HNRNPD, HOMER3, ID2, IKZF2, IL1RAP, INO80, IRF2BP2, ITGB3, KBTBD8, KCNG1, KCNMB4, KIRREL1, KMT2A, KRT19, KRT23, LAMA2, LARP1, LDHA, LFNG, LGALS3, LHFPL6, LHX5, LIPA, LRRN4, LTO1, LUM, LYN, LYPD6B, MALL, MAU2, MBD3L1, MBD3L2, MBD3L2B, MBD3L3, MBD3L4, MBD3L5, MCF2, ME1, METTL24, MFGE8, MGA, MIA2, MICALL2, MKNK1, MRGBP, MSX1, MSX2, MT4, MTMR10, MYL9, NAV2, NDNF, NID2, NKAIN2, NOTCH1, NOTUM, NPFFR2, NPTX2, NRP1, NSG2, OLFML3, PCDHGB4, PCDHGB5, PCNX2, PCP4, PDE5A, PDLIM7, PERP, PHACTR2, PIM1, PLBD1, PLEKHS1, PLOD1, PPP1R17, PRDM12, PROX1, PSCA, PTN, PTX3, PXYLP1, RAC3, RARRES1, RNF38, ROBO2, S100A11, SCAF11, SCIN, SERPINE2, SETBP1, SFRP1, SH2D3C, SH3BGR, SIGMAR1, SLC35B2, SLC39A8, SLC6A2, SMOC2, SNAI1, SOSTDC1, SOX10, SOX9, SPARC, SPIRE1, SPTBN1, SRSF7, ST6GALNAC2, TAGLN, TBL1XR1, TBX2, TFAP2C, TGFB2, TGFB3, TGFBI, THSD7A, TIMM10, TIPARP, TLX1, TMEM108, TMPRSS9, TNFSF10, TPM1, TPM4, TRRAP, TTYH3, TUBB4B, TUBB6, TUT4, UPF2, UPK1B, USH1C, UXS1, VGLL1, WFDC1, WFIKKN1, WNT11, WNT4, ZBTB20, ZFAND5, ZNF385C
Column: Table7.XLSX-Wnt_LOF_IWR1_24h_-_DE_genes-hs_homolog_gname
Caption: Click here for additional data file

Genes (85): ABLIM1, ANGPT1, AP1S2, ARID4A, ATF3, ATP1B1, BMP4, BTBD3, CA10, CACNG3, CCN1, CHODL, CHST1, COL2A1, COL9A1, COL9A3, COLEC12, CRHBP, CYP1A1, CYP1B1, DNMT3A, EBF2, EGR1, EMP1, EPHA1, ERBB3, FGD4, FGF10, FGF9, FJX1, GADD45B, GNB1, GSK3B, GUCY1A1, HERC1, HNRNPD, ID2, KIRREL1, KRT23, KRT24, LHX5, LUM, LYPD6B, MCF2, MFGE8, MSX1, MSX2, MT3, NAV2, NKAIN2, NOTCH1, NPTX2, NRP1, NSG2, OLFML3, PCP4, PIM1, PRDM12, PROX1, PTN, RNF38, SERPINE2, SETBP1, SFRP1, SH2D3C, SLC39A8, SMOC2, SOSTDC1, SOX10, SOX9, SPARC, SRSF7, TAGLN, TBX2, TFAP2C, TGFB2, TGFB3, TLX1, TNFSF10, TPM1, TRRAP, UPF2, USH1C, VGLL1, WNT11
Column: Table7.XLSX-TF_targets-Unnamed_2
Caption: Click here for additional data file

Genes (93): ABLIM1, ANGPT1, AP1S2, ARID4A, ATF3, ATP1B1, BMP4, BTBD3, CA10, CACNG3, CCAR1, CCN1, CCN2, CDCA2, CHODL, CHST1, COL2A1, COL9A1, COL9A3, COLEC12, CRHBP, CYP1A1, CYP1B1, DNMT3A, EBF2, EGR1, EMP1, EPHA1, ERBB3, FGD4, FGF10, FGF9, FJX1, FOXI2, GADD45B, GLB1L2, GNB1, GSK3B, GUCY1A1, HERC1, HNRNPD, ID2, KIRREL1, KMT2A, KRT19, KRT23, LHX5, LUM, LYPD6B, MCF2, MFGE8, MSX1, MSX2, MT4, NAV2, NID2, NKAIN2, NOTCH1, NPTX2, NRP1, NSG2, OLFML3, PCP4, PIM1, PRDM12, PROX1, PTN, RNF38, SERPINE2, SETBP1, SFRP1, SH2D3C, SH3BGR, SLC39A8, SMOC2, SOSTDC1, SOX10, SOX9, SPARC, SRSF7, TAGLN, TBX2, TFAP2C, TGFB2, TGFB3, TLX1, TNFSF10, TPM1, TRRAP, UPF2, USH1C, VGLL1, WNT11
Column: Table7.XLSX-TF_targets-Unnamed_3; Table7.XLSX-TF_targets-Unnamed_4
Caption: Click here for additional data file

Genes (251): ADAMTS18, ADAMTS7, ADAMTSL1, ADGRG1, ADRA2A, AFF4, AHR, AKAP12, AMD1, ANKRD44, ANO5, ANOS1, AOAH, AQP1, ARL4A, ASTN2, ATP2B4, BAG3, BICC1, BID, BIRC3, BMP4, BOC, BRD1, BTBD6, BTG1, BTG2, BZW2, CA9, CALCA, CANX, CBFA2T2, CCDC85A, CCDC88A, CCDC88C, CCND1, CCNE2, CDC42BPB, CDH11, CDH6, CDK6, CIDEC, CITED4, CKS2, CLDN3, CLEC19A, CLK1, COLEC12, CPAMD8, CRELD2, CRHBP, CRIP2, CSRP2, CTSB, CXCL12, DACH1, DACT2, DCN, DCTD, DERL3, DISC1, DLL1, DLX1, DLX5, DNAAF9, DNAJB9, DOCK5, DSCC1, DTL, ELMO1, ETV4, FBLN2, FGF10, FGF20, FGF3, FGFR4, FICD, FILIP1, FNDC3B, FZD7, FZD9, GADD45G, GALNT1, GALNT11, GDPD4, GINS1, GJB6, GPR107, GREB1L, H1-10, HAS2, HERPUD1, HES1, HES4, HES5, HEY1, HMGCR, HSP90B1, HSPA5, HSPA8, HSPB9, HYOU1, ID1, ID2, ID3, IGFBP7, IP6K1, ITGA9, JAG2, KCNJ2, KCTD9, KIF15, KRT24, KRT7, LAMA4, LDHA, LGR4, LIMD1, LIPG, LMO4, LPGAT1, LPL, LRIG1, LRP12, LRP4, LYPD1, LYPD6B, LYPLA2, MACO1, MAP2, MAP7, MAVS, MBTPS1, MCF2, MCF2L, MCM2, MCM3, MCM4, MCM6, MEIS1, METRNL, MIMS2, MLLT3, MMD, MRPS28, MSH6, MSX2, MYBBP1A, NAT10, NEUROD1, NID1, NIN, NSG2, NTN3, NUDCD1, NUP43, ORC1, OTOP1, PAK1, PCDH19, PCDH8, PCNA, PCNT, PDIA4, PDIA6, PELI3, PENK, PHLDA1, PIP5K1C, PODXL, PROX1, PRRC2C, PTPRF, PTPRO, PTPRS, RBBP8, RBFOX2, RBM24, RBPJ, RGMA, RINT1, RND3, RPA3, RRM2, RTN1, SCD, SDC4, SDF2L1, SEC61A1, SEC62, SEL1L, SEMA3C, SEMA4D, SEMA5B, SEMA6B, SEMA6D, SERINC3, SETD7, SFRP2, SIM1, SIPA1L1, SLBP, SLC12A2, SLC16A2, SLC60A1, SLC6A6, SLTM, SMAD9, SMARCD1, SOX4, SPTSSB, STARD5, STK38L, SUSD6, SWAP70, TCF12, TCF25, TCF3, TENM3, THBS1, TMEM108, TMEM130, TMEM200A, TMEM248, TMEM47, TOM1L2, TOX2, TPD52, TPM1, TXLNA, U2SURP, UACA, UBASH3B, ULK2, UNG, UPK1B, USP13, USP45, USP48, VOPP1, WDR77, WFDC1, WNT5A, WNT7B, XBP1, XKR5, YWHAH, ZBTB32, ZNF385C, ZNF804A, ZNFX1
Column: Table4.XLSX-DE_genes__Notch_LOF_6h-ext_gene
Caption: Click here for additional data file

Genes (260): ADAMTS18, ADAMTS7, ADAMTSL1, ADGRG1, ADRA2A, AFF4, AHR, AKAP12, AMD1, ANKRD44, ANO5, ANOS1, AOAH, AQP1, ARL4A, ASTN2, ATP2B4, BAG3, BICC1, BIRC2, BIRC3, BMP4, BOC, BRD1, BTBD6, BTG1, BTG2, BZW2, C2orf69, CA9, CALCB, CANX, CBFA2T2, CCDC85A, CCDC88A, CCDC88C, CCND1, CCNE2, CDC42BPB, CDCA7, CDH11, CDH6, CDK6, CERKL, CHD4, CIDEC, CITED4, CKS2, CLDN3, CLEC19A, CLK1, COL4A6, COLEC12, CPAMD8, CRELD2, CRHBP, CRIP2, CSRP2, CTSB, CXCL12, DACH1, DACT2, DCN, DCTD, DERL3, DISC1, DLL1, DLX1, DLX5, DNAAF9, DNAJB11, DNAJB9, DOCK5, DSCC1, DTL, ELMO1, ETV4, FBLN2, FGF10, FGF20, FGF3, FGFR4, FICD, FILIP1, FNDC3B, FZD7, FZD9, GADD45G, GALNT1, GALNT11, GDPD4, GINS1, GJB2, GJB6, GPR107, GREB1L, H1-10, HAS2, HERPUD1, HES1, HES4, HES5, HEY1, HMGCR, HSP90B1, HSPA5, HSPA8, HYOU1, ID2, ID3, IGFBP7, IP6K1, ITGA9, JAG2, KCNJ2, KCTD9, KIF15, KRT19, LAMA4, LDHA, LGR4, LIMCH1, LIMD1, LIPG, LMO4, LMX1B, LPGAT1, LPL, LRIG1, LRP12, LRP4, LYPD1, LYPD6B, LYPLA2, MACO1, MAP2, MAP7, MBTPS1, MCF2, MCF2L, MCM2, MCM3, MCM4, MCM6, MEIS1, METRNL, MIMS2, MLLT3, MMD, MRPS28, MSH6, MSX2, MUC13, MYBBP1A, NAT10, NEUROD1, NID1, NIN, NSG2, NTN3, NUDCD1, NUP43, ORC1, OTOP1, PAK1, PCDH19, PCDH8, PCNA, PCNT, PDIA4, PDIA6, PELI1, PENK, PHLDA1, PIP5K1C, PLEKHG4, PODXL, PROX1, PRRC2C, PTPRF, PTPRO, PTPRS, RBBP8, RBFOX2, RBM24, RBPJ, RGMA, RGS3, RINT1, RND3, RPA3, RRM2, RTN1, SCD, SDC4, SDF2L1, SEC61A1, SEC62, SEL1L, SEMA3C, SEMA4D, SEMA5B, SEMA6B, SEMA6D, SERINC3, SETD7, SFRP2, SIM1, SIPA1L1, SLBP, SLC12A2, SLC16A2, SLC60A1, SLC6A6, SLTM, SMARCD1, SOX4, STARD5, STK38L, SUSD6, SWAP70, TCF12, TCF25, TCF3, TENM3, THBS1, TMEM108, TMEM130, TMEM200A, TMEM248, TMEM47, TOM1L2, TOX2, TPD52, TPM1, TXLNA, TYMS, U2SURP, UACA, UBASH3B, ULK2, UNG, UPK1B, UQCC6, USP13, USP45, USP48, VOPP1, WDR77, WFDC1, WNT5A, WNT7B, XBP1, XKR5, YWHAH, ZBTB16, ZNF217, ZNF385C, ZNF804A, ZNFX1
Column: Table4.XLSX-DE_genes__Notch_LOF_6h-hs_homolog; Table4.XLSX-DE_genes__Notch_LOF_6h-hs_homolog_gname
Caption: Click here for additional data file

Genes (107): ADAMTSL1, ADGRG1, AHR, AKAP12, AMD1, AQP1, ARL4A, ATP2B4, BMP4, BTG1, BTG2, BZW2, CA9, CANX, CBFA2T2, CCND1, CCNE2, CDH11, CDH6, CDK6, CLDN3, COLEC12, CRHBP, CRIP2, CXCL12, DACH1, DCN, DLL1, DLX1, DOCK5, ELMO1, ETV4, FGF10, FGF20, FGF3, FILIP1, FZD7, GADD45G, GJB6, H1-10, HAS2, HERPUD1, HES1, HEY1, HSPA8, HYOU1, ID2, ID3, IP6K1, KCNJ2, KCTD9, KRT24, LAMA4, LIMD1, LMO4, LPL, LRIG1, LYPD6B, LYPLA2, MAP7, MCF2, MEIS1, MLLT3, MMD, MSX2, NEUROD1, NIN, NSG2, NTN3, ORC1, PAK1, PCDH8, PENK, PODXL, PROX1, PTPRF, PTPRO, RBFOX2, RBPJ, RGMA, RPA3, RTN1, SCD, SDC4, SEL1L, SEMA5B, SEMA6D, SFRP2, SIM1, SIPA1L1, SLC12A2, SLC16A2, SOX4, STARD5, STK38L, SWAP70, TCF12, THBS1, TOM1L2, UACA, ULK2, UNG, USP13, USP48, WNT5A, WNT7B, XBP1
Column: Table4.XLSX-TF_targets-Unnamed_2
Caption: Click here for additional data file

Genes (115): ADAMTSL1, ADGRG1, AHR, AKAP12, AMD1, AQP1, ARL4A, ATP2B4, BMP4, BTG1, BTG2, BZW2, C2orf69, CA9, CANX, CBFA2T2, CCND1, CCNE2, CDCA7, CDH11, CDH6, CDK6, CHD4, CLDN3, COL4A6, COLEC12, CRHBP, CRIP2, CXCL12, DACH1, DCN, DLL1, DLX1, DOCK5, ELMO1, ETV4, FGF10, FGF20, FGF3, FILIP1, FZD7, GADD45G, GJB2, GJB6, H1-10, HAS2, HERPUD1, HES1, HEY1, HSPA8, HYOU1, ID2, ID3, IP6K1, KCNJ2, KCTD9, KRT19, LAMA4, LIMD1, LMO4, LMX1B, LPL, LRIG1, LYPD6B, LYPLA2, MAP7, MCF2, MEIS1, MLLT3, MMD, MSX2, NEUROD1, NIN, NSG2, NTN3, ORC1, PAK1, PCDH8, PENK, PODXL, PROX1, PTPRF, PTPRO, RBFOX2, RBPJ, RGMA, RGS3, RPA3, RTN1, SCD, SDC4, SEL1L, SEMA5B, SEMA6D, SFRP2, SIM1, SIPA1L1, SLC12A2, SLC16A2, SOX4, STARD5, STK38L, SWAP70, TCF12, THBS1, TOM1L2, UACA, ULK2, UNG, UQCC6, USP13, USP48, WNT7B, XBP1, ZNF217
Column: Table4.XLSX-TF_targets-Unnamed_3; Table4.XLSX-TF_targets-Unnamed_4
Caption: Click here for additional data file

Genes (93): ACOT13, ADAMTS3, ADK, ALCAM, ALDH1A3, AMIGO3, ANXA6, APP, ARL4A, ASTN2, AURKA, AXIN2, BAMBI, BMF, BTG2, CADM2, CCNB1, CD82, CDC20, CDK1, CDKN1A, CENPH, CHCHD4, CHODL, CHTF8, COL14A1, CP, CRMP1, CXCL14, CYTL1, DACH1, DISP1, EIF2S1, EPHA1, EXOC4, FBXO32, FCF1, FN1, FNDC1, GREB1, GREB1L, GRSF1, HBP1, HIGD1C, HSPD1, HTR1E, ITM2C, KCND2, KRT7, LBH, LDHA, LHFPL6, MSX1, MSX2, NCAM2, NDST1, NEUROD1, NOP58, NOXO1, NPBWR2, NPM3, NUAK1, P4HA1, PAPSS2, PARP4, PBK, PI4KA, PLPPR4, PLXDC1, PNRC1, PPAT, PPID, RET, RTN4, S100A1, S100A11, SEMA3A, SEMA3D, SFRP1, SLC12A2, SLC16A3, SLC1A7, SLC26A9, SLIT1, SLITRK6, SMPD3, SOCS5, TUBA3E, UTP15, WNT2B, ZFAND2A, ZNF804A, ZPLD1
Column: Table6.XLSX-DE_genes-Wnt_LOF_EP_24h-ext_gene
Caption: Click here for additional data file

Genes (93): ACOT13, ADAMTS3, ADK, ALCAM, ALDH1A3, AMIGO3, ANXA6, APP, ARHGEF5, ARL4A, ASTN2, AURKA, AXIN2, BAMBI, BMF, BTG2, CADM2, CCNB2, CD82, CDC20, CDK1, CENPH, CHCHD4, CHODL, CHTF8, COL14A1, CP, CRMP1, CXCL14, CYTL1, DACH1, DISP1, EIF2S1, EPHA1, EVPL, EVPLL, EXOC4, FBXO32, FCF1, FN1, FNDC1, GREB1, GREB1L, GRSF1, HBP1, HIGD1A, HSPD1, HTR1E, ITM2C, KCND2, LBH, LDHA, LHFPL6, MSX1, MSX2, NCAM2, NDST1, NEUROD1, NICOL1, NOP58, NOXO1, NPBWR2, NPM3, NUAK1, P4HA1, PAPSS2, PARP4, PBK, PI4KA, PLPPR4, PLXDC1, PNRC1, PPAT, PPID, RET, RTN4, S100A1, S100A11, SEMA3A, SEMA3D, SFRP1, SLC12A2, SLC16A3, SLC1A7, SLC26A9, SLITRK6, SMPD3, SOCS5, UTP15, WNT2B, ZFAND2A, ZNF804A, ZPLD1
Column: Table6.XLSX-DE_genes-Wnt_LOF_EP_24h-hs_homolog; Table6.XLSX-DE_genes-Wnt_LOF_EP_24h-hs_homolog_gname
Caption: Click here for additional data file

Genes (48): ADAMTS3, ADK, ALCAM, ANXA6, APP, ARL4A, ASTN2, AXIN2, BAMBI, BMF, BTG2, CCNB1, CDK1, CHODL, CP, CRMP1, CXCL14, DACH1, EIF2S1, EPHA1, FBXO32, FN1, GREB1, GREB1L, GRSF1, HBP1, HSPD1, ITM2C, KCND2, MSX1, MSX2, NCAM2, NEUROD1, NPM3, P4HA1, PNRC1, PPAT, RET, RTN4, SEMA3A, SFRP1, SLC12A2, SLC1A7, SLC26A9, SLITRK6, SMPD3, SOCS5, WNT2B
Column: Table6.XLSX-TF_targets-Unnamed_3
Caption: Click here for additional data file

Genes (49): ADAMTS3, ADK, ALCAM, ANXA6, APP, ARL4A, ASTN2, AXIN2, BAMBI, BMF, BTG2, CCNB2, CDK1, CHODL, CP, CRMP1, CXCL14, DACH1, EIF2S1, EPHA1, EVPLL, FBXO32, FN1, GREB1, GREB1L, GRSF1, HBP1, HSPD1, ITM2C, KCND2, MSX1, MSX2, NCAM2, NEUROD1, NPM3, P4HA1, PNRC1, PPAT, RET, RTN4, SEMA3A, SFRP1, SLC12A2, SLC1A7, SLC26A9, SLITRK6, SMPD3, SOCS5, WNT2B
Column: Table6.XLSX-TF_targets-Unnamed_4; Table6.XLSX-TF_targets-Unnamed_5
Caption: Click here for additional data file

Genes (225): ABHD12, ABHD6, ACAA1, ACOT7, ACOT9, ACSBG2, ACVR2B, ALCAM, ALDH1A3, AP2M1, APMAP, ARFRP1, ARL6IP1, ARL6IP5, ARL9, ARPC5, ATM, ATP6V0D1, ATP6V0E2, ATR, B3GNT5, BCL2L1, BRCA1, BRINP2, C15orf61, CCDC80, CCNB1, CD164, CDC37L1, CDK6, CDK9, CHRNA10, CLDND1, CLTB, CMIP, COL1A2, COL5A2, COL9A1, COLEC12, COTL1, CPNE2, CRCP, CREBBP, CRYBA4, CSNK1E, CSNK2A1, CTNNB1, CXXC5, CYP51A1, DDHD1, DGCR6, DPYSL2, DPYSL4, DSCC1, EBF3, EDEM3, EEF1B2, EEF1D, EFR3B, EIF4H, ELMO2, EPHX2, FABP7, FADS2, FAF2, FARP1, FAT1, FDFT1, FDPS, FDXR, FHL2, FHL3, FN1, FOXJ2, FSTL1, FZD3, FZD4, GABARAPL2, GJA1, GLI3, GNAO1, GNG10, GNG2, GOLGB1, GPX3, GRHPR, GTSF1, HAPSTR1, HARS1, HAS2, HCCS, HES4, HES5, HGS, HIRA, HNRNPA2B1, HNRNPA3, HNRNPD, HNRNPDL, HNRNPU, HS6ST2, HSD17B7, HSPA5, IFI35, IPO13, IRS4, ISCA2, ITFG1, ITGAV, KAZALD1, KCNA3, KCTD3, KDM2B, LAMA1, LAMC1, LAMTOR5, LEMD2, LIN7A, LIPG, MAB21L1, MAP1LC3B, MAP2K1, MBD3, MCM3, MICU1, MRPS18A, MT-ND3, MT-ND5, MTHFR, NCAPG, NDNF, NFKBIE, NMRAL1, NOTCH1, NOTCH2, NPEPL1, NRP1, NUCLEOLIN, ORAI3, PABPC1, PCDH8, PDXP, PDZRN3, PHKG1, PLK3, PNO1, PNRC1, PODXL, POLR3B, PPFIBP1, PPIF, PSMD13, PSMF1, PTBP1, PTPRK, RAB11A, RAB26, RAB5C, RASSF3, RCOR3, RGP1, RIDA, ROGDI, RPL13, RPL14, RPL22, RPL23A, RPL29, RPL31, RPL34, RPL37, RPS12, RPS15A, RPS20, RPS23, RPS24, RPS25, RRM2, SCAF11, SCOC, SCX, SET, SH2D3C, SH3GLB1, SLC16A1, SLC25A17, SLC35B2, SLC68A1, SMARCB1, SNTB1, SOCS4, SPPL2A, SRSF3, STMN1, STOX2, STXBP1, SUCO, SWT1, SYNJ2BP, TAX1BP3, TBC1D1, TCEANC2, TCF12, TEAD1, TERF1, TICRR, TMEM163, TMEM38B, TMEM59, TNS3, TRUB2, TUBB2B, TXNDC5, UBL7, UHRF1, UROS, VEGFD, VGLL4, VIRMA, WBP2, WIPI1, XPO1, YAP1, YARS1, ZFYVE26
Column: Table5.XLSX-DE_genes__Notch_LOF_24h-ext_gene
Caption: Click here for additional data file

Genes (240): ABHD12, ABHD6, ACAA1, ACOT7, ACOT9, ACSBG2, ACVR2B, ALCAM, ALDH1A3, AP2M1, APMAP, ARFRP1, ARL6IP1, ARL6IP5, ARL8B, ARL9, ARPC5, ASPH, ATM, ATP6V0D1, ATP6V0E2, ATR, B3GNT5, BCL2L1, BRCA1, BRINP2, C15orf61, CCNB2, CD164, CDC37L1, CDK6, CDK9, CIMAP1A, CLDND1, CLTB, CMIP, COL1A2, COL4A6, COL5A2, COL9A1, COLEC12, COTL1, CPNE2, CRCP, CREBBP, CRYBA4, CSNK1E, CSNK2A1, CSNK2A3, CTNNB1, CXXC5, CYP51A1, DDHD1, DGCR6, DGCR6L, DPYSL2, DPYSL4, DSCC1, EBF3, EDEM3, EEF1B2, EEF1D, EFR3B, EIF4H, ELMO2, EPHX2, FABP7, FAF2, FARP1, FAT1, FDFT1, FDPS, FDXR, FHL2, FHL3, FN1, FOXJ2, FSTL1, FZD3, FZD4, GABARAPL2, GJA1, GNAO1, GNG10, GNG2, GOLGB1, GON4L, GPX3, GRHPR, GTSF1, H4C16, HAPSTR1, HARS1, HARS2, HAS2, HCCS, HES4, HES5, HGS, HIRA, HNRNPA2B1, HNRNPA3, HNRNPD, HNRNPDL, HNRNPU, HS6ST2, HSD17B7, HSPA5, IFI35, IPO13, IQCJ-SCHIP1, IRS4, ISCA2, ITFG1, ITGAV, KAZALD1, KCNA3, KCTD3, KDM2B, LAMA1, LAMC1, LAMTOR5, LEMD2, LIN7A, LIPG, MAB21L1, MAP1LC3B, MAP1LC3B2, MAP2K1, MBD3L1, MBD3L2, MBD3L2B, MBD3L3, MBD3L4, MBD3L5, MCM3, MICU1, MRPS18A, MTHFR, NCAPG, NCKIPSD, NDNF, NFKBIE, NMRAL1, NOTCH1, NOTCH2, NRP1, ORAI2, PABPC1, PABPC3, PCDH8, PDXP, PDZRN3, PHKG1, PLK3, PNO1, PNRC1, PODXL, PODXL2, POLR3B, PPFIBP1, PPIF, PSMD13, PSMF1, PTBP1, PTPRK, RAB11A, RAB26, RAB5C, RASSF3, RCOR3, RGP1, RIDA, ROGDI, RPL13, RPL14, RPL23A, RPL29, RPL31, RPL34, RPL37, RPS12, RPS15A, RPS20, RPS23, RPS24, RPS25, RRM2, SARS1, SCAF11, SCHIP1, SCOC, SCX, SH2D3C, SH3GLB1, SLC16A1, SLC25A17, SLC35B2, SLC68A1, SMARCB1, SNTB1, SOCS4, SPPL2A, SRSF3, STMN1, STOX2, STXBP1, SUCO, SWT1, SYNJ2BP, SYNJ2BP-COX16, TAX1BP3, TBC1D1, TCEANC2, TCF12, TEAD1, TERF1, TICRR, TMEM163, TMEM38B, TMEM59, TNS3, TPTEP2-CSNK1E, TRUB2, TUBB2A, TUBB2B, TXNDC5, UBL7, UHRF1, UROS, VEGFD, VGLL4, VIRMA, WBP2, WIPI1, XPO1, YAP1, YARS1, YY1AP1, ZFYVE26
Column: Table5.XLSX-DE_genes__Notch_LOF_24h-hs_homolog
Caption: Click here for additional data file

Genes (242): ABHD12, ABHD6, ACAA1, ACOT7, ACOT9, ACSBG2, ACVR2B, ALCAM, ALDH1A3, AP2M1, APMAP, ARFRP1, ARL6IP1, ARL6IP5, ARL8B, ARL9, ARPC5, ASPH, ATM, ATP6V0D1, ATP6V0E2, ATR, B3GNT5, BCL2L1, BRCA1, BRINP2, C15orf61, CCNB2, CD164, CDC37L1, CDK6, CDK9, CIMAP1A, CLDND1, CLTB, CMIP, COL1A2, COL4A6, COL5A2, COL9A1, COLEC12, COTL1, CPNE2, CRCP, CREBBP, CRYBA4, CSNK1E, CSNK2A1, CSNK2A3, CTNNB1, CXXC5, CYP51A1, DDHD1, DGCR6, DGCR6L, DPYSL2, DPYSL4, DSCC1, EBF3, EDEM3, EEF1B2, EEF1D, EFR3B, EIF4H, ELMO2, EPHX2, FABP7, FAF2, FARP1, FAT1, FDFT1, FDPS, FDXR, FHL2, FHL3, FN1, FOXJ2, FSTL1, FZD3, FZD4, GABARAPL2, GJA1, GNAO1, GNG10, GNG2, GOLGB1, GON4L, GPX3, GRHPR, GTSF1, HAPSTR1, HARS1, HARS2, HAS2, HCCS, HES4, HES5, HGS, HIRA, HNRNPA2B1, HNRNPA3, HNRNPD, HNRNPDL, HNRNPU, HS6ST2, HSD17B7, HSPA5, IFI35, IPO13, IQCJ-SCHIP1, IRS4, ISCA2, ITFG1, ITGAV, KAZALD1, KCNA3, KCTD3, KDM2B, LAMA1, LAMC1, LAMTOR5, LEMD2, LIN7A, LIPG, MAB21L1, MAP1LC3B, MAP1LC3B2, MAP2K1, MBD3L1, MBD3L2, MBD3L2B, MBD3L3, MBD3L4, MBD3L5, MCM3, MICU1, MRPS18A, MT-ND3, MT-ND5, MTHFR, NCAPG, NCKIPSD, NDNF, NFKBIE, NMRAL1, NOTCH1, NOTCH2, NPEPL1, NRP1, ORAI2, PABPC1, PABPC3, PCDH8, PDXP, PDZRN3, PHKG1, PLK3, PNO1, PNRC1, PODXL, PODXL2, POLR3B, PPFIBP1, PPIF, PSMD13, PSMF1, PTBP1, PTPRK, RAB11A, RAB26, RAB5C, RASSF3, RCOR3, RGP1, RIDA, ROGDI, RPL13, RPL14, RPL23A, RPL29, RPL31, RPL34, RPL37, RPS12, RPS15A, RPS20, RPS23, RPS24, RPS25, RRM2, SARS1, SCAF11, SCHIP1, SCOC, SCX, SH2D3C, SH3GLB1, SLC16A1, SLC25A17, SLC35B2, SLC68A1, SMARCB1, SNTB1, SOCS4, SPPL2A, SRSF3, STMN1, STOX2, STXBP1, SUCO, SWT1, SYNJ2BP, SYNJ2BP-COX16, TAX1BP3, TBC1D1, TCEANC2, TCF12, TEAD1, TERF1, TICRR, TMEM163, TMEM38B, TMEM59, TNS3, TPTEP2-CSNK1E, TRUB2, TUBB2A, TUBB2B, TXNDC5, UBL7, UHRF1, UROS, VEGFD, VGLL4, VIRMA, WBP2, WIPI1, XPO1, YAP1, YARS1, YY1AP1, ZFYVE26
Column: Table5.XLSX-DE_genes__Notch_LOF_24h-hs_homolog_gname
Caption: Click here for additional data file

Genes (78): ACVR2B, ALCAM, ARPC5, ATM, ATP6V0D1, ATR, BCL2L1, CCNB1, CDK6, CDK9, COL1A2, COL5A2, COL9A1, COLEC12, CREBBP, CSNK1E, CSNK2A1, CTNNB1, CXXC5, DPYSL4, ELMO2, EPHX2, FARP1, FAT1, FDPS, FHL3, FN1, FOXJ2, FSTL1, FZD4, GABARAPL2, GJA1, GNAO1, GOLGB1, HAS2, HCCS, HIRA, HNRNPA2B1, HNRNPD, HNRNPDL, HS6ST2, IPO13, IRS4, KAZALD1, KCNA3, LAMA1, LAMC1, MAB21L1, MAP2K1, MTHFR, NCKIPSD, NFKBIE, NOTCH1, NRP1, PABPC1, PCDH8, PLK3, PNRC1, PSMF1, PTBP1, PTPRK, RAB26, RAB5C, RPL34, RPS15A, SH2D3C, SH3GLB1, STMN1, STXBP1, SYNJ2BP, TCF12, TEAD1, VEGFD, VGLL4, WBP2, XPO1, YARS1, ZFYVE26
Column: Table5.XLSX-TF_targets-Unnamed_2
Caption: Click here for additional data file

Genes (82): ACVR2B, ALCAM, ARPC5, ATM, ATP6V0D1, ATR, BCL2L1, CCNB2, CDK6, CDK9, CIMAP1A, COL1A2, COL4A6, COL5A2, COL9A1, COLEC12, CREBBP, CSNK2A3, CTNNB1, CXXC5, DPYSL4, ELMO2, EPHX2, FARP1, FAT1, FDPS, FHL3, FN1, FOXJ2, FSTL1, FZD4, GABARAPL2, GJA1, GNAO1, GOLGB1, HAS2, HCCS, HIRA, HNRNPA2B1, HNRNPD, HNRNPDL, HS6ST2, IPO13, IRS4, KAZALD1, KCNA3, LAMA1, LAMC1, MAB21L1, MAP2K1, MTHFR, NCKIPSD, NFKBIE, NOTCH1, NRP1, PABPC1, PABPC3, PCDH8, PLK3, PNRC1, PODXL2, PSMF1, PTBP1, PTPRK, RAB26, RAB5C, RPL34, RPS15A, SH2D3C, SH3GLB1, STMN1, STXBP1, SYNJ2BP-COX16, TCF12, TEAD1, TPTEP2-CSNK1E, VEGFD, VGLL4, WBP2, XPO1, YARS1, ZFYVE26
Column: Table5.XLSX-TF_targets-Unnamed_3; Table5.XLSX-TF_targets-Unnamed_4
Caption: Click here for additional data file

Genes (21): AMPH, APCDD1, BMPER, CA12, FNDC1, GDPD5, HTR1E, ITGB5, LMX1A, LMX1B, NBL1, NOXO1, NRARP, NSG2, PRLH, RET, SACS, SLC1A7, SLITRK6, TMPRSS7, WNT2B
Column: Table3.XLSX-DE_genes_Notch_GOF_24h-ext_gene; Table3.XLSX-DE_genes_Notch_GOF_24h-hs_homolog_gname
Caption: Click here for additional data file

Genes (20): AMPH, APCDD1, BMPER, CA12, FNDC1, GDPD5, HTR1E, ITGB5, LMX1A, LMX1B, NOXO1, NRARP, NSG2, PRLH, RET, SACS, SLC1A7, SLITRK6, TMPRSS7, WNT2B
Column: Table3.XLSX-DE_genes_Notch_GOF_24h-hs_homolog
Caption: Click here for additional data file

Genes (7): AMPH, CA12, HTR1E, ITGB5, NBL1, RET, WNT2B
Column: Table3.XLSX-Gene_Family-List_of_genes_from_Input
Caption: Click here for additional data file

Paper: PMC10600479
